Gene lists read by software from the paper's tables and supplementary files (Rummagene). Names were converted to human gene symbols, whatever the organism studied; row order is not kept.

Genes (5): GJB1, KLK6, MAG, TMEM125, TOP2A
Column: 13040_2023_Article_341.nxml--LGG; 13040_2023_Article_341.nxml--Unnamed_4; 13040_2023_Article_341.nxml--Unnamed_5

Genes (5): KIFC1, MAG, TMEM125, TOP2A, UBE2C
Column: 13040_2023_Article_341.nxml--Astrocytoma_1; 13040_2023_Article_341.nxml--Unnamed_3

Genes (5): C1QA, C1QB, C1QC, DOCK2, MAG
Column: 13040_2023_Article_341.nxml--Unnamed_6

Paper: PMC10523751
